Source: Rummagene, which extracts columns of genes from supplementary tables. Genes are given as human symbols even where the study used another organism, and not in the table's order.

Genes (8): C3, C2, C12orf57, C6, C5, C4A, C7, C9
Column: ja4c17024_si_001.pdf-2-Atom

Genes (9): C5, C6, C3, C4A, C9, C12orf57, C7, SUPT20H, POLR3H
Column: ja4c17024_si_001.pdf-2-Atom_1

Genes (9): C2, C3, C7, C9, C5, BBS9, C4A, C12orf57, SUPT20H
Column: ja4c17024_si_001.pdf-3-Atom

Genes (9): C7, C9, C4A, C5, C2, C12orf57, C3, C6, SUPT20H
Column: ja4c17024_si_001.pdf-3-Atom_1

Paper: PMC12147159
